Paper: PMC11317454
Gene lists read by software from the paper's tables and supplementary files (Rummagene). Names were converted to human gene symbols, whatever the organism studied; row order is not kept.

Column: 40510_2024_530_MOESM1_ESM.docx-1-Primer
Genes (8): TNFSF11, TNFRSF11B, KAT2B, TEAD4, KAT6A, YAP1, KAT2A, GAPDH
